Gene lists read by software from the paper's tables and supplementary files (Rummagene). Names were converted to human gene symbols, whatever the organism studied; row order is not kept.

Genes (8): MAB21L3, DIO3, F3, F2, DIO2, ATP5PF, ACKR2, F5
Column: 1167FileS6.txt--pop
Caption: Click here for additional data file

Paper: PMC5669627
